Paper: PMC4541496
Gene lists read by software from the paper's tables and supplementary files (Rummagene). Names were converted to human gene symbols, whatever the organism studied; row order is not kept.

Column: elife-07836-supp1.xlsx-Supplementary_file_1d-Predicted_Human_Ortholog
Caption: canonical DAF-16 targets mtl-1 and sod-3 (Murphy et al., 2003; Kenyon, 2010) were upregulated (**Supplementary file 1a**)  (a) List of genes activated by GSC absence. The gene list is sorted by functional grouping, then by fold change of mRNA expression in glp-1(ts) relative to wild type. A fold change cutoff of 4 (p < 0.05; n = 1306) was used (see Figure 3—figure supplement 1 for rationale). A more conservative fold change cutoff of 5 that captured fewer genes (n = 615) was used for DAVID cluster analysis. FDR denotes false discovery rate. (b) List of genes activated by SKN-1 in wild-type animals. The gene list is sorted by functional grouping, then by fold change of mRNA expression in WT skn-1 RNAi-treated worms relative to WT control vector-treated worms. A fold change cutoff of 0.67 (n = 295) was used to enrich for higher confidence SKN-1 targets. (c) List of genes activated by SKN-1 in GSC(−) animals. The gene list is sorted by functional grouping, then by fold change of mRNA expression in glp-1(ts) skn-1 RNAi-treated worms relative to glp-1(ts) control vector-treated worms. A fold change cutoff of 0.67 (p < 0.05; n = 529) was used to enrich for higher confidence SKN-1 targets. (d) List of genes activated by GSC absence in a SKN-1-dependent manner. The gene list is sorted by functional grouping, then by fold change of mRNA expression in glp-1(ts) skn-1 RNAi-treated worms relative to glp-1(ts) control vector-treated worms. We employed a GSC(−) fold change cutoff of >4 and skn-1 RNAi cutoff of <0.67 to generate the list (see Figure 3—figure supplement 1 for GSC(−) FC cutoff rationale). Statistics were generated by min analysis. Predicted SKN-1 binding sites were determined using 1.5 kb upstream sequences from WBcel235 and the SKN-1 JASPAR matrix (Staab et al., 2013a). SKN-1::GFP ChIP-seq binding analysis was performed using the L1, L2, and L3 data sets available from modENCODE (Niu et al., 2011). Additional details are available in ‘Materials and methods’.DOI: http://dx.doi.org/10.7554/eLife.07836.022
Genes (21): ACOX1 ACSF2 BATF3 COL10A1 COL13A1 COL1A1 COL23A1 COL2A1 COL3A1 COL4A5 COL5A1 EHHADH FAXC GPD1 HPGDS LIPF PRSS16 REN SLC2A3 UGT2A1 UGT2B11
